Paper: PMC5555832
Gene lists read by software from the paper's tables and supplementary files (Rummagene). Names were converted to human gene symbols, whatever the organism studied; row order is not kept.

Column: v1.xml-Table_1-Unnamed_0
Genes (18): MMP12 MMP8 MMP20 MMP7 MMP15 MMP26 MMP13 MMP16 MMP28 MMP24 MMP17 MMP9 MMP27 MMP10 MMP2 MMP3 MMP21 MMP14
